Paper: PMC9137500
Source: Rummagene, which extracts columns of genes from supplementary tables. Genes are given as human symbols even where the study used another organism, and not in the table's order.

Column: antioxidants-11-00879.nxml--Target_Gene
Caption: manufacturer’s instructions. All primers used in this experiment are listed in Table 1 and **Table 2**  PCR Primers Used for the Quantification of the Candidate Genes in EBTrHO-1GCLCNQO-1Nrf2CATIL-6TNF-ɑIL-8GAPDH
Genes (5): CAT GAPDH GCLC HMOX1 IL6
